Paper: PMC7035326
Gene lists read by software from the paper's tables and supplementary files (Rummagene). Names were converted to human gene symbols, whatever the organism studied; row order is not kept.

Column: 41598_2020_60120_MOESM4_ESM.xlsx-Homo_sapiens-Unnamed_3
Caption: whole genome duplication in fish. (This figure is related to Fig. S1 and Tables S1–**S3**)  Supplemental Information 4
Genes (24): ACKR4, ADCY5, AMOTL2, ATR, B3GALNT1, CEP63, CLDN18, FOXL2, IGSF10, IGSF11, IL20RB, KBTBD12, NAALADL2, OTOL1, PCOLCE2, POGLUT1, RAB7A, SPATA16, TNIK, TRIM42, TRPC1, USP13, WWTR1, ZNF148

Column: 41598_2020_60120_MOESM3_ESM.xlsx-Sheet1-Table_S2_A_complete_list_of_q_scores
Caption: domains and regulatory resides with their orthologs in Capsapsora owczarzaki, Drosophila and human (Fig. **S2**)  Supplemental Information 3
Genes (22): LATS1, LATS2, MAP4K1, MAP4K2, MAP4K3, MAP4K4, MAP4K5, MINK1, MOB1A, MOB1B, NRK, STK3, STK4, TEAD1, TEAD2, TEAD3, TEAD4, TNIK, WWC1, WWC2, WWC3, YAP1

Column: 41598_2020_60120_MOESM3_ESM.xlsx-Sheet1-Unnamed_1
Caption: domains and regulatory resides with their orthologs in Capsapsora owczarzaki, Drosophila and human (Fig. **S2**)  Supplemental Information 3
Genes (42): BAG3, HECW1, HECW2, HUWE1, ITCH, LATS1, LATS2, MAP4K1, MAP4K2, MAP4K3, MAP4K4, MAP4K5, MASTL, MINK1, MOB1A, MOB1B, MOB2, MOB3A, MOB3B, MOB3C, NEDD4, NEDD4L, NRK, PLEKHA5, SMURF1, SMURF2, STK3, STK38, STK38L, STK4, TAOK2, TEAD1, TEAD2, TEAD3, TEAD4, TNIK, WWC1, WWC2, WWC3, WWP1, WWP2, YAP1
